Paper: PMC11939037
Source: Rummagene, which extracts columns of genes from supplementary tables. Genes are given as human symbols even where the study used another organism, and not in the table's order.

Column: sciadv.adt5997.nxml-Table_1-C
Genes (7): C2 C3 C4A C5 C6 C7 C9
